Source: Rummagene, which extracts columns of genes from supplementary tables. Genes are given as human symbols even where the study used another organism, and not in the table's order.

Genes (5): C2 C3 C4A C5 C6
Column: RA-OLF-D6RA06485J-s001.pdf-1-Unnamed_1; RA-016-D6RA06485J-s001.pdf-1-Unnamed_1

Paper: PMC13640156
